Gene lists read by software from the paper's tables and supplementary files (Rummagene). Names were converted to human gene symbols, whatever the organism studied; row order is not kept.

Genes (1455): MSTO1, NDST2, DNAAF4, NRP2, AZGP1, SEMA3F, MBD5, TFF3, MXRA8, H3C15, DKK3, NEURL4, HLA-C, SELENOI, TECR, COL15A1, MTPAP, MLPH, SURF4, TIGAR, BBLN, MYB, USP17L15, HOOK1, SVIP, RBM19, FAM221A, GPRC5A, GNA14, GPR107, ANKRD9, DPP7, CIC, RNF144B, COX5A, CAMSAP3, ASXL1, ZNF710, HECW2, EVPL, PARP9, TRABD, CLCN7, PIGV, ARHGAP17, ARL4C, SOX9, FCGR2C, MFAP5, TESMIN, ACP6, PRKAB2, NHERF2, NUP153, CHST1, DVL3, TNRC18, SEMA6A, HIVEP1, POLH, RERG, PCDHGB2, NBPF9, ZNF787, GSTK1, ACOX2, INPP5A, ZNF584, NXPE3, RHPN2, PSAP, FLNB, TRIM14, CDC42EP2, PTPRT, IL4R, CRABP2, TMEM121B, SCUBE2, COMP, APP, RABEP1, FBXO44, MT-CO3, NCK2, NISCH, GOLPH3L, RESF1, TNFRSF1A, UBE3A, ERMP1, PPIL2, JMJD7-PLA2G4B, DNAJC14, MED17, PLAC8, USP33, SLC6A6, C1orf115, SNURF, CHD4, CD2AP, SHKBP1, SPTBN2, TLNRD1, NFKBIZ, IFI6, DNAJC12, WDR12, PHF8, ZBTB10, LETMD1, GJC1, COL6A1, ABCF3, HOOK2, SIDT2, ST6GALNAC4, PPP2R5A, COL12A1, SDS, ESR1, FADS1, CEP41, ZNF703, NOCT, FGL2, NRIP1, HLA-DPB1, GRAPL, SLC25A20, REL, FGFR3, PDRG1, BEND4, HSPA14, LRG1, MLF2, HNRNPA0, MPG, ALG3, ERP29, IKBKG, CLTCL1, SREBF1, JPT2, PIP, ZNF493, PCDH7, DYM, EVL, PTPRK, KRAS, TMEM63B, EOLA1, USP5, OSBPL3, HTRA2, CSRNP2, DSP, TSPAN13, SPATC1L, GBA1, SPA17, CC2D1B, SLC10A3, TNIP2, PAWR, FBXO21, RTL5, KCTD15, SELENOS, MRPL2, MYBBP1A, MMEL1, CYB5R4, JPH2, CTNNBIP1, LPCAT1, TBL1X, BCAS4, GLMP, ATP2A3, SMCR8, ZMIZ1, ENTR1, GUSB, SPG7, FAM89B, RBM47, CEBPB, HLA-DRA, USP6NL, FBXL22, EEF1A2, NDUFV3, TCTN2, CTNNA2, RET, NSMCE4A, IP6K2, HILPDA, TTYH3, ZNF814, RAB3B, MED29, OLFML2A, STK10, MZT1, GEMIN2, SLC7A8, AEBP1, H3-3A, SERTAD4, NEBL, PLCL1, ARHGAP31, ALDH3B2, CDC25C, DHX29, ASAH1, ARL8B, GLO1, ITGA6, ELP1, KLHDC9, ADGRF5, CROCC, GEMIN5, CES3, GPM6B, SMAD3, COPS5, SLC3A2, PGK1, HPN, HES1, EEF2K, DENND1B, COX8A, LRP1B, GAREM1, KCNE3, SSNA1, PPP2R5E, C15orf61, TOB1, NUP93, FCGBP, MRPS33, RPS6KB2, PYCARD, PLXNB1, TOP3B, RNF19B, STC1, GPD1L, AKTIP, SLC25A42, PRR14L, SEPSECS, ZFP3, CTSH, TSPAN6, NKRF, ENTPD7, PPP2CB, SYT13, WRN, CCDC59, MDM4, L1CAM, TUBGCP2, INIP, PIK3CB, C1orf216, SAP30, SLC11A1, NBPF20, ATP5MK, TNC, EXD3, BMP4, TMEM79, H2BC15, CDK10, HLTF, DNHD1, PTGS1, BMPR1A, SMG5, EOGT, MCCC2, TAGAP, BCL11B, ABHD17C, NLRP12, DNAI1, PLXNA3, DESI2, ADAMTS15, CEP250, ELAPOR1, KLF13, THSD4, PYCR3, CST5, NDUFC1, ITIH6, TRMT10C, DCAF12L2, HLA-B, TRUB1, KDM3A, THOP1, NELFB, PCNX3, USP14, PNPLA6, MAGED2, COL3A1, SIN3A, SYTL2, MON1A, IGFBP2, ATP6V1H, CHST12, CUEDC1, EIF2AK3, TNFSF12-TNFSF13, LRIG2, GPBP1L1, ARNT2, BCAM, PEF1, MRPS34, PTK7, CHMP7, ALKBH6, FPGT-TNNI3K, NAPRT, MEF2A, COL18A1, RNF167, HDAC9, MYO1E, HTRA3, TGFB1, BTN2A2, DIPK2A, PARM1, DCBLD2, SERINC5, COA3, ANO1, FAF2, HCK, MLLT6, PYM1, NOTCH1, MRPL38, PDK3, NPLOC4, PITX2, ATF3, PRR12, POTEC, ATP1B1, CADM1, FAM53C, VARS1, ARFGAP1, NDUFS7, UBP1, KIAA2013, PSME3, TSC22D2, PATJ, ARHGAP4, REPIN1, IER5, ST8SIA4, HOXB3, MCM3AP, HMCN1, CNP, KMO, SCARB2, PLVAP, IRF1, TET2, NACA2, NVL, SCUBE1, KRT18, GPCPD1, KRT19, STT3B, CKLF, CEP89, EPS8L1, NCBP3, RANGRF, HLA-A, DUSP5, TSTD1, TOM1L1, NF2, DNAJC19, COL6A3, AKAP8, RNF123, TAOK2, H4C11, TRERF1, TSPO, PGAP6, SPTSSB, WIPF2, ODC1, DDX55, CCDC86, BAG4, GABBR1, HEXA, DDT, TAF7, UQCC5, SRP68, CD83, KLHDC1, ZNF440, DHCR24, TMCO1, RAPGEF1, SSTR2, WDR13, B4GALT1, RNF215, MGRN1, P4HTM, TMEM42, THOC6, ETNK1, CD74, NAF1, RNASE6, NFKBIE, PPDPF, PIGL, KLF2, RAB33B, EEF1AKMT3, TSC22D1, MRPS35, CCNF, ECM1, ID1, NEK4, GRAMD4, KLF16, SLC41A1, RAB40C, PPM1F, METTL25B, MMP25, SEMA5A, CISH, NAT9, POP5, SHROOM2, SAMD9L, ACE, GMPPB, DYRK2, CSF3R, FBRS, ZSCAN22, NTHL1, CBX4, KCNJ3, KAZALD1, SUN1, ACTR3C, TMEM267, ZNF552, NDUFC2-KCTD14, DHRSX, TSPAN1, STX10, MXRA5, VASN, SAMD1, C9orf152, GSTO1, PRSS23, GPRIN3, LMX1B, KLHL9, COL1A1, LY75, HMG20A, SLC39A4, ITPK1, AR, PNPLA7, TPRG1, TMEM179B, IL12B, TIMM21, CELSR1, EFNA1, COQ8B, KCNA5, PDE12, PCYT1A, MEX3C, LEMD2, SDC1, RMDN3, NTF3, HEATR1, SSBP3, RASA4B, NAGLU, ZFP82, GALNT14, TMUB2, YTHDF3, CSTPP1, TLR7, ADPGK, TMEM167A, PDCD6IP, CDON, GPATCH2, NOTCH3, ZNF48, IGSF8, ACACA, MICALL1, ZNF134, CCNC, RASL11B, ZGPAT, UNC45A, CDC42EP3, UNC13B, MORF4L2, PDCD6, SLC37A1, HOMER2, TIGD5, URGCP, TCF12, SOCS6, KIAA0040, GTF2A2, RAD17, TJP3, NAAA, SACK1H, COL5A3, TRIM56, RBM10, COL10A1, VPS29, TADA1, MICOS10, SRCIN1, SLC39A6, LSM2, TMED8, CEACAM6, ITIH1, TBC1D32, FANK1, GRIA2, TIMM50, MPPE1, RUSF1, TRMT1L, FBXL16, CFAP184, ATP8B1, ATP5MC2, UPF3A, USP27X, CASP3, RIC8A, BCAR1, MBP, C14orf93, ITGAM, HMGCR, RAB3IP, YOD1, PGR, IL17RE, YTHDF2, XBP1, ZNF230, H1-0, FNTA, TM2D3, GCHFR, SPP1, C4A, KCTD20, CD46, MMP14, SLC4A2, BMF, P2RY8, DEF6, SLC29A1, LTF, LAMB2, ICA1, CACNB3, SEZ6L2, LIPH, MCMBP, PPARD, INPP5F, LMNB1, RNF6, MAZ, PACSIN3, RUNDC1, PGAM5, ECE1, CALML5, FBXO9, CRIP2, ROBO4, KIF13B, TMEM63C, PGP, NOD2, AHI1, MYEF2, SLC7A7, ENTREP3, LTB4R2, NECTIN2, PICK1, MUC1, CMTM8, MFHAS1, ZNF581, PODXL, POGK, EPM2A, B3GNT9, ITPRIPL1, PXMP4, MSR1, SYNGR2, DDTL, BOD1, PREP, VPS50, NPNT, CHN1, SPTLC1, CDYL, SLC1A1, DACT1, EPN3, SLC30A8, CENATAC, DVL1, CLDN7, VCPIP1, HSF1, RFX5, INHBA, PCBD1, ADNP, CCDC32, CREB3L4, SERTAD3, SMPD3, TBC1D1, TOPBP1, LY96, STK17A, LCLAT1, RCOR3, SYVN1, MCF2L, TUFT1, COL4A2, NAV2, B3GALT6, TPH1, RUFY1, EPN2, LRRC32, UBQLN2, PSMF1, STX6, PRKCD, SLC39A1, HLA-DRB1, PDCD2L, TVP23B, KLF7, IGSF9, PROM2, ZNF473, FAM111B, PNPO, SMAGP, LDLRAD4, TRIM62, HSF4, MYCL, CIITA, CDC50B, GPSM3, QNG1, AOPEP, NOD1, ZNF480, PEX5L, CBX3, NELL2, EHD1, SETD4, EPC2, GRIK3, TMPRSS3, UQCR10, EHBP1L1, EDA2R, SUZ12, BST2, SIPA1L1, H3C6, H4C13, NLRP2, MARK2, TMEM25, CLSTN1, DENND2D, ERP44, RNF19A, TCIM, IQCE, ABCE1, SMARCAD1, YES1, STC2, HOXB7, SMAD7, CYS1, CARM1, CDK12, IRS1, USP21, ZFAND2B, SLC49A4, PCDHB16, MED14, PLAT, KIF26B, HCFC1, AUP1, UBAP1, CERS6, EPM2AIP1, CCDC88C, MARCHF2, ALKBH7, GK, H2AC11, MRPS14, SF3B4, ELP2, H2BC5, TRPV2, DCTN5, VSIG10, CEP170, GATA3, MARCKSL1, BMP1, ANAPC2, RPN1, HEXD, HEATR3, GALNT7, RAB5B, PARD6B, CITED4, LENG8, CITED2, KSR1, USP10, HOXC4, CYBB, ADAMTS12, TP53INP1, LILRB4, NRARP, MYH14, PFKM, SBK1, PET100, BFAR, RAB11FIP1, NAA10, ATP11A, UROS, SFRP2, HADH, MED1, TFF1, MTCL2, FAM234A, FOXS1, ZNF550, CNTNAP3B, GALNT5, ZNF316, LSM14B, YTHDF1, PPP1R9A, DPAGT1, PAK4, LRRN2, YJU2B, EME2, TSPYL1, ZNF35, JUND, PDGFB, DDRGK1, ZNF24, FURIN, UBE2Q1, AP1M2, LRFN4, SLITRK6, NDUFA10, PPP1R3G, GOLM1, ANXA9, ANAPC16, KLHL21, MRPS26, PPP1R35, ATOSA, EXOC3L2, NDUFAF3, HSPA6, SYBU, MRPL47, IMPDH1, ZNF593, ITGA3, TP53I3, CBR4, ZNF154, ROR2, ECI1, GFRA1, MICALL2, VAV3, MAL2, ARL4A, FHIP2B, PLPP2, PIGM, PBLD, RAP2B, COG2, ERBB4, DENND3, P4HA2, IPPK, FIZ1, DCAF4, BLTP2, SPSB3, HOXB8, CCNO, FARP2, CCDC40, ZNF772, CSF1, FZD8, RDH11, SIGMAR1, SZT2, TPD52, CREB3L1, B9D1, CX3CR1, FKBP4, NT5DC2, APOE, KDM4B, PMAIP1, AGR2, HTATIP2, NAT1, RUNX1, SZRD1, HELZ2, NPY1R, LEO1, AKR1A1, UNG, CTNND1, ST8SIA6, SORL1, KAT2A, MED16, NAA38, CPEB2, PCDH12, HNRNPA1L2, COA6, PDXP, EMC10, TMEM69, ZBTB42, NAPB, COL11A1, CDK9, SRPRB, ALDH18A1, ANAPC11, SFXN4, INSYN1, PHLDB3, CLN8, ZSWIM8, AGTR1, TRRAP, NECTIN4, RAC2, NPY5R, TMPO, TCIRG1, RGSL1, FNDC10, RIC8B, RAP1GDS1, LFNG, SPDEF, CCDC121, TRIM7, C4B, MFSD6, ZBED8, ESPL1, IGF1R, SYPL1, RIC1, H2AC14, GADD45G, NRP1, ASPSCR1, TECPR2, RPS6KA1, COG7, GTF3C2, TAF8, XYLT2, MMP24OS, BDH2, GUF1, TRPS1, ANOS1, CDK5RAP3, ERCC6, CD81, H3C2, GMPR2, CCZ1, SAXO6, PRR15L, CCDC88B, STON1, PLPP4, EPCAM, REPS1, COPS7A, KRT10, GK5, AFG2A, USF2, H2BC14, TMEM205, SEMA4D, TAPBP, USP17L11, AGRN, BIRC2, PAG1, STRN4, MAN1C1, KIN, ELF3, RABAC1, JADE3, PPP1R37, TSLIG3C, FAIM2, UBFD1, TAF2, PRUNE1, POLE, SUMF2, LRRCC1, CLDN1, S100A14, CDKAL1, ICOSLG, ITGB2, SPIN3, SRSF9, IRF2BPL, KYNU, PSMA1, ZNF419, SLC2A1, PSPN, VWF, SDC4, FUT8, COL5A2, IRX2, SLC4A4, ABRACL, C2CD2, COL27A1, ZNF333, SLC25A39, FGD5, REEP6, LNX2, SASH3, ATP13A2, NUDT21, TMEM170A, FES, POLR1G, PPFIA4, BCAT2, FTCDNL1, CEP152, SCD, PCDHB2, RASSF4, HECW1, OTUD4, SLC25A15, ZNF529, UNC5B, GTF3C1, CHM, IL11RA, ABHD3, GHDC, PHYHD1, PTGR2, F2R, SERPINH1, SNAPC3, RNF4, CHCHD1, RASD2, HLA-DPA1, POLR2A, WDR55, TMEM33, COA5, SHANK2, MINK1, RBM15B, H2AC12, ATP6V0B, TMEM140, TBC1D7, ISY1-RAB43, EXOSC7, IQANK1, FN1, BMPR1B, RALGAPA2, ITPKB, FAM222B, YDJC, PADI2, FOXJ3, TXNDC12, AHDC1, SINHCAF, CPNE8, NID2, PLA2G4F, MCM4, MPP1, KRABD5, LSM4, UCHL5, COL4A1, GAA, APOC1, PXDN, LBR, ZZZ3, CHST2, NHERF1, RGS5, AMER1, PCLO, C19orf12, PEX26, TMA7, SERHL2, PSD4, PPARA, FAM47E, SPSB1, ITGAV, UBALD2, MRPS23, KDM6A, SLC25A46, CHID1, METTL6, CLDN4, RHBDD2, H4C12, PTP4A3, SAMSN1, CHAF1A, PSMC4, SPINT2, LOXL1, NOL4L, CAAP1, ITGA11, STOM, DCP2, ZNF626, SLC35B1, LEMD3, DCTN4, JMJD8, CTSD, ZNF783, SLC38A1, TCTN3, ITPRID2, PHKA2, FYB1, RAB11FIP5, ERLIN2, ADAM15, ACTMAP, TOP2A, COL5A1, PRR14, STX5, NSD1, ZNF385A, ST6GAL2, LSR, OTULIN, BRF2, NAPEPLD, DCDC1, NOX4, ADAMTSL1, ENDOD1, GSAP, LRRC26, H2AC17, ACLY, GAPT, HNRNPUL2, ORAI2, MUC4, TYK2, APLNR, SREBF2, BTBD3, SIRT7, TP53BP2, PRSS8, SNX33, KIF12, CYBC1, H2BC17, ARHGAP27, SNRK, LMAN2, TMEM204, LAMTOR4, TAS2R31, GLYCTK, UNC119B, ATP5MF, TXNDC15, EPPK1, ATP13A3, CBFA2T2, PKIB, USP17L18, FOXP4, GMFB, PLD3, TBX1, UFM1, MAFB, OR5A1, TBC1D9, TIMM17B, DDR1, TPGS1, AMMECR1, GRAP, TPRN, SLC1A5, MACC1, OS9, CSKMT, GFUS, MARCHF1, DYRK1A, PLOD3, DSTYK, ANKRD42, ZNF225, CMTM6, EXOC6, GLS, AIMP1, GCDH, HEMK1, ITGA4, MUC12, EAPP, DHPS, SNX19, DDIT3, ZNF282, SEC16A, CD3G, PTBP3, PGBD5, MGAT4A, KIF5C, TLE3, JRK, MLLT10, SRRT, PCDHGA12, ZNF696, ZNF746, GJA1, TCN2, MATCAP1, HAPLN1, ATP6V0C, VTA1, PEDS1-UBE2V1, FAABTP, ANKRD30A, LOXL3, MYO9B, KRT8, C6orf132, PKD1, NEDD4L, ATP1B3, NXPH3, GAK, PTPA, WDR81, ARHGEF38, EYA1, POMT2, MICAL1, TJAP1, EDEM3, ADCK5, KCNE4, IBTK, HDAC5, BAG5, PIK3R3, DUSP2, SPATS2, KLHDC2, THEMIS2, MTF2, EXTL3, LSM7, MTMR12, HMCN2, BSPRY, TSC22D4, TACSTD2, STXBP3, PSMD13, INPP4B, CFAP44, TPD52L1, CYB5R5, ERAP2, HSPA2, PCDHA4, KIAA1549L, CCDC57, SPOP, PRKCH, TGFB1I1, MEN1, CSNK1G1, HDHD2, CDH1, POSTN, HSPBP1, TGM2, ZNF660, MAP7, ZC2HC1C, EDIL3, BAALC, ARID4A, NIPA2, WSB2, SECISBP2, UFC1, GNAQ, SNRNP70, DPH1, ARMC1, HNRNPA1L3, MRPL17, TPST2, MEX3A, VWA1, CCNP, TRIM5, TK1, LSM8, NCKAP5, NINL, SPHK2, SELENBP1, AFF3, ABCB8, B4GALT3, FKBP15, LMAN1, AVL9, SLC35F2, CDC42EP5, C5AR1, ZNF567, PITX1, IAH1, TMEM273, TNK2, B3GALNT2, SLC16A1, CCDC125, PIKFYVE, KIF21B, LPCAT2, CCT8, REXO1, SACK1G, TSPAN14, TMEM131, USP35, ADCY1, KLHL36, LAIR1, SSC5D, P3H3, TPRG1L, MFAP2, ABHD16A, APBA2, EPHB4, CBFB, SUSD3, PIGQ, ATRN, DAPK2, CTSL, SULF1, CLSTN2, HTT, CCDC28B, TBC1D3K, NADSYN1, TNKS, TTC39C, SCNN1A, SHMT1, VHL, ALG10B, LAMP2, C6orf136, RNF38, RNF34, C12orf43, CC2D1A, PLAUR, PRKAA2, FOXA1, CASD1, MYO1B, H3C14, NUDC, VPS18, LANCL2, SULF2, ATP13A1, FRS3, SPTLC2, SCO1, PDCD11, SLC13A2, ARHGAP19, VPS8, UBXN2A, HSPA5, RRP1B, ING5, COL16A1, SLC37A2, ZNF320, PODXL2, NYNRIN, POLD4, MMP11, CD4, MED26, TNFSF12, ZNF71, F11R, ZNF687, RAB35
Column: MCO2-4-e433-s002.xlsx-Sheet1-Unnamed_2
Caption: 27 microRNAs were upregulated in more than half (4 of 7) of T‐sEVs (Table **S2**)  Supporting Information  Click here for additional data file

Genes (1388): PPM1H, PCK2, RMND1, CYTH1, CDT1, SCIMP, SBF1, PALD1, NCF2, C11orf21, DENND1C, HROB, JUND, ITGAL, AURKB, FASTKD4, GALNS, CASP1, OAS3, H2BC14, NAGA, TMEM150A, H3C2, JUN, COQ2, UNC93B1, TNFRSF25, MLX, SLC38A12, CGA, PCDHGB4, TMEM191B, CDC45, PLPP5, SLC33A2, ICAM3, GIMAP7, DOCK2, DOC2A, NEUROG2, AMN1, CASS4, NCOA4, CCNP, IKZF1, SAMSN1, CENPM, H2AC7, TMEM205, CKM, FCGR2A, PSENEN, TNIP3, IL10, THEMIS, CD68, SNX11, MTFR2, SHMT2, FCGR3A, SPPL2B, ZBP1, H2BC12L, H2BC6, KRT8, CCL19, PCLAF, GBP4, UQCC4, CLDN7, LAMP5, LYG1, PSMB8, SLC2A1, TLR10, RELB, TOR3A, CKAP2L, PRAMEF5, APOL6, PTPRCAP, GNAZ, CIDEA, PARP9, ICAM2, SP140, IFNAR2, BICDL1, FAM9A, PTTG1, AGT, SCRIB, ZNF101, FCGR1A, SLC5A2, MTFP1, DIO3, RP1, ARPC1B, EPSTI1, DDI2, LYL1, CSK, KIF12, MTHFR, GAB4, CD163, TIGD5, IFI6, LAIR1, EEF1AKMT4, TCIRG1, CACNG6, OLFM1, HYAL3, AURKA, TRAF3IP3, XAF1, FAM110D, RLN2, CDC25A, NUF2, CD48, MAGEA6, FLI1, COMTD1, TLR9, SLC8A2, SAT1, SEMA3F, TMEM145, CLEC7A, NFAM1, DMXL2, DOCK10, NCCRP1, ZNRD2, ARSG, ZNF707, DENND2D, KREMEN2, SMKR1, NDC80, DEF6, PITX1, SEMA4A, GMIP, EXO1, VDAC3, TUBA3E, MROH8, NLRC5, ADORA3, NPW, RAMP1, TIGD6, TMEM225B, DDIT3, H2BC15, LGMN, STIMATE, PRDM1, PTBP3, CHRNE, SCRT1, CMKLR1, CCDC117, IL1A, RABL2B, ADAMTS15, LYZ, LAG3, OAS2, CDC25B, INPP5D, KCNH2, POU3F1, BIN2, PCDH19, SNX24, PTPN6, NKG7, H2AC25, IFI44, MARCO, PARM1, ZNF883, CHRNB2, PTPRC, UBE2C, SNAP25, NNAT, CCDC24, CPLX2, MAPK11, SYNGR2, TRIP13, UCP2, YIPF6, ISG15, RNF225, DERL3, EXOSC3, SRPRB, ARHGAP30, PHF21B, H4C13, SYNJ2BP-COX16, IDO1, SAPCD2, MT-ND1, SAMD3, TRPM5, KNL1, BMPR1B, CEP72, TIMM17B, RGS13, FYB1, FOXD2, PYHIN1, COL2A1, MOB2, FCMR, H2AC19, OSM, H3C7, CCDC88B, ZNF623, HLA-E, DDX60, CCL3, RSPH14, MT-CO2, IFI35, PRR15L, REXO5, PRSS21, C1QC, ALX3, CDK5, HCK, HCN2, H2AC11, CDC6, IRF4, HS3ST6, LINGO1, COL26A1, TUBA3D, NCF4, MCOLN2, AIF1, POU2F2, EPOR, CEACAM6, PRR29, CXCL9, PILRA, ATP6V1C1, NEIL3, MMP9, HSH2D, CACNG4, OGFOD2, TMEM198, FGFR4, SQLE, ACY1, NUGGC, IFFO1, KLHL12, RINL, PBK, SNX10, KLF1, TANC2, SIGIRR, SLC19A2, TRAPPC14, GPAA1, APOL1, SERPINA5, VSTM2L, NUTM2B, SPC25, TDG, GZMK, FAM47E-STBD1, IL10RA, CST9, APOO, CMPK2, CLEC10A, LGALS9, ODAD3, ZNF37A, VSIG10L, LCP2, IFI30, IL4I1, SIGLEC1, TRAT1, TPX2, JRK, GZMH, SLA, TMED9, TMEM170A, CA8, SYN1, TNFAIP8, SCO2, PDCD1LG2, WDSUB1, MYO1G, TAGAP, GRB14, KLHDC9, MAMDC4, CYRIB, SMPD2, CST7, CHRNA9, PKMYT1, BCL2L12, SYT7, PFKFB4, NKAIN1, H2BC3, NCAPG, OR5H1, VNN2, RHCG, ASPM, ST6GALNAC4, SGK3, CAMP, SURF4, SH3BGRL3, POLR2K, H2AC18, GNGT2, SYCE3, SELPLG, PLD4, PKIA, ATP2A3, HLA-DQB1, PRR27, BEX1, KIF2C, SRARP, PARD6B, NPTXR, CD180, GTSE1, B3GALT4, KCNK15, MELK, FBXO5, TMEM94, MAPK8IP2, F11R, NUDT22, MRPL12, CXCL13, MANEAL, BHLHA15, ZNF473, KIF4A, CEBPA, PRKCQ, GNLY, CD86, TRPV2, SEMA7A, ALDH3B1, H4C15, CELSR3, PTP4A3, UNC5CL, SLC27A4, TMEM67, CAMK2B, SLC25A33, UPK3BL2, RHOF, CNIH2, C16orf54, GPX2, BMAL2, GIMAP2, BMP8A, C2orf15, LY86, INKA1, ABHD2, YWHAZ, FAM187A, STAT1, FMNL1, CHPF2, CYP2J2, GIMAP6, NCF1, GPRIN3, CA12, PITPNC1, BLOC1S1, SH3TC1, CCDC167, PUSL1, PRRT1, NME1-NME2, SERPINA6, UHRF1, TNFSF13B, CCDC69, IL12RB1, KCNK6, TMEM151A, PRG2, NKPD1, PRR16, NLRP6, C1QB, OR51F1, FASLG, H3C8, HLA-B, DLGAP5, GINS2, LAIR2, IRF1, MOXD1, MMP12, HLA-DMA, ZG16B, H2AC16, ST3GAL1, MCTS2, TACC3, PTPRT, P4HTM, CD4, TYROBP, CXCL10, YRDC, TBX21, IL7R, IKZF3, RASGRP2, H3C11, CEACAM21, HLA-A, FERMT3, CENPE, HLA-DRB1, RNF170, PPP2R2C, ASCL1, LSM4, ZNF91, ISG20, SLX1B, SULT1A4, DNAI1, COX6C, RTN2, PRADC1, MCHR1, JSRP1, TSPYL1, CEMIP, RECQL4, CD38, TRIM7, THEM6, NICN1, LIN28A, ABHD12, SIAH2, SLC7A7, GRINA, NUAK2, GPRC5C, FAM234A, NICOL1, H1-5, PSMB10, E2F1, PARVG, NAPB, CD8A, RNF223, MAFA, CANT1, LRFN4, HMMR, PRKCB, TMEM42, ATG9B, KLHL6, ANXA9, H3C13, BAIAP2, CCL8, VAV1, SRRM3, CCDC78, GCHFR, TDO2, NOS3, ARHGAP33, TCF19, STMND1, BRSK2, ZNF281, SMIM29, SPOUT1, ADCK5, NR1H3, IQANK1, HHEX, CD53, CETP, CDAN1, SLC29A2, ZNF518A, B3GNT8, DPEP1, GNB4, UBD, SLC2A8, PIEZO2, CRTAM, CEP55, HEXD, ACOT7, CERS6, ACHE, FCRL3, ICAM1, FOXM1, GIMAP1, BTLA, PGAP6, NDUFAF6, SLAMF8, PUDP, FRAT1, PVALB, NFKBIE, KMO, ATAD2, H2BC9, RENBP, GLTPD2, RTBDN, ABI3, BCL2A1, DERL1, METRN, ANKRD22, DNAJC5B, KCNC2, PIF1, APOBEC3B, SPINT1, MYBL2, PODXL2, S1PR5, TMEM178B, H3C4, ADNP, PNOC, SYT13, ASF1B, COL9A2, AKIP1, CDC7, PLAC8, DHCR24, PDCD1, C2, DNASE1L1, CTPS1, CCR2, SERPINB7, ADA2, THBS4, ALG1, IFIT2, LFNG, SLITRK1, KPNA2, EZH2, DOK2, EBP, RAB39A, PTAFR, HDAC11, HASPIN, PRPH, TPSAB1, LST1, H2BC11, ACTA1, AP1S2, TPTE2, DYNLT2B, EPB41L3, SCNN1G, IFI27, GBP5, GGACT, B2M, TLCD3B, RAB15, REEP4, PTPRN2, CD37, TERB1, ARHGAP4, TSEN54, HACD2, CD74, MFSD12, TNNI2, TAF2, TMEM150B, SPDYC, SAMD9L, SLC7A5, POP1, FPR1, RAC2, SPATA24, LMF1, ASCL2, ZBTB3, STAC3, SNX20, SMPDL3B, HLA-DRB5, KIF14, NTHL1, IL2RA, RAD51AP1, EVI2B, CD7, SLC6A17, GPSM3, CXCR4, MPP3, AKR7A3, SH2B2, PPP4R4, SH2D2A, NUSAP1, KCNK3, KCNF1, EXOSC4, PLA2G2D, KIFC1, SECTM1, CHKB, RIMS2, FHIP1B, CAMK2N2, ZNF485, CACNG1, OAZ1, CD14, CDCA8, HSF1, IGSF9, HLX, H2AC17, MAPT, H3C10, SIGLEC8, TOP2A, SIGMAR1, LEP, ELFN2, CDH24, C22orf39, CD3G, SLC35F6, HLA-F, OVCA2, WNT10A, SLC25A20, STAP1, IRF8, DYNLT5, MTMR14, TMEM150C, SYT4, SEPTIN3, POLE2, HK3, CCL5, TMEM175, SLC35A1, PLEKHF2, PTPN22, GPR6, IRAG2, UTS2R, TAS1R3, LHX4, COXFA4L3, CTSC, WDR83OS, LHX2, SEC61A1, MED22, SCD, SIGLEC7, PLN, HCLS1, MPEG1, SELENOO, NDUFA6, TENT5C, B4GAT1, MEF2B, CD244, ZWINT, AOAH, H4C6, H3C14, CENPA, DHRS9, RNF213, CCNB2, H2AC4, SGCA, MX1, NELL2, CCDC112, C1QA, DDX39A, SDS, PHACTR1, RIPPLY3, A4GALT, LGALS2, GALNT18, BCL11B, PTPRN, HPGD, FGR, SLC39A4, DUSP3, GIMAP5, GALK1, ATP1B3, CKMT1B, SSC4D, CHGA, PLBD2, MAT1A, TYMP, LILRA4, GRIN2D, KIF11, HYAL2, C8orf82, CTSS, FAM184B, GINS4, IRF7, G6PC3, IFIT3, NDUFAF1, TAP1, SLC27A2, ZC3H3, ZNF467, VPS18, GDF15, C8orf44-SGK3, IGFLR1, SUSD3, NDUFA7, LRRC20, PNMA6A, TBC1D10C, ISOC1, GPR141, H3C15, UPP1, ING1, IL6R, H2BC10, PTPN1, PYY, DEPDC1B, LCP1, SMIM22, COMMD10, CD79A, SPTSSB, APLP1, SEMA3B, DCPH1, SLAMF7, BRF2, FAM78B, CRISP3, IL7, NEURL1, H4C14, MT-CO1, TMEM176A, PATL2, TMEM132A, SH2D1A, ADRA2C, APOC2, H1-3, CYP21A2, DGAT1, KIF21B, CARMIL2, CGAS, GFRA1, TOR2A, LMNB1, ATG4D, CCNA2, ATP6V0C, HTD2, BSN, NRCAM, SLC49A4, ARHGAP25, IL17RA, H2BC5, CLEC4E, SASH3, NFKBIB, CYBB, BTK, FMNL3, HLA-DPB1, HSFX1, IER3IP1, RASGRP1, CELF6, THEMIS2, SAMD10, KLRB1, ADAP1, SEZ6L, ABCA7, S100P, ZAP70, INSYN2A, MYDGF, LIPA, TK1, ATF5, MTHFD2, TONSL, GZMA, BRAT1, CLC, ATG10, LRP11, TBXAS1, MKS1, BUB1B, FOXP3, MRPL10, TRIM16, WARS1, TMEM86A, PLEKHO2, HRK, PRH1, CBLN2, RPUSD1, BRI3BP, LYN, AQP10, KAZALD1, CSF2RB, SEC11C, SYTL4, ALOX5, IL2RB, ACAP1, LAPTM5, PTPN7, MYO1F, CFL1, TYMS, TUT1, KIFC2, PDZD7, VWA1, RUNX3, EAF2, SELL, WDR90, PECAM1, VCAM1, JPT1, C6orf141, MSI1, PIK3R6, BANK1, ORAI2, AKNA, GGT1, PLAAT2, SYT5, CHST8, DUXB, MNDA, TRADD, CNTFR, PIK3R5, EBI3, PRIM1, PRRT3, ACP2, E2F8, TMCO6, ADRB2, NDST4, H2AC12, TGIF2-RAB5IF, NEFH, ZNF284, RRM2, JAK3, GADD45G, IRF5, MCM5, TIFAB, MED8, FAM174C, CIMIP2C, SORD, SIRPG, YIF1B, PIK3CG, AIM2, PIK3AP1, DTL, STK32C, NUP210, SLC68A1, PPT2, CFAP57, RPL36A-HNRNPH2, PDZK1, HPCAL1, MATK, BUB1, C8orf33, SHISA5, SEC14L6, TCF15, CLEC4A, DNA2, IL27, CXCL11, TTK, RESF1, MAGEA8, TMEM109, FOXS1, C1orf162, MS4A6A, ADAP2, CYB561A3, GALNT4, EGFL7, TRPV5, PANK4, PI15, SEL1L3, NALF2, C8orf76, TROAP, GBP1, WAS, SCFD2, TMEM160, OAS1, LTB, PEX10, PPFIA3, PLA2G7, BCL2L2-PABPN1, MSANTD3-TMEFF1, CYP11A1, KRT28, TFF3, SLC38A11, LILRB1, CD3E, CARD9, HTRA4, SPC24, KRT19, AGTRAP, CTXN1, CKS2, ZNF703, AMBP, EIF2S3B, AP3M2, HIGD2A, ENHO, HLA-DQA2, SLC44A4, E2F2, BOP1, WNT3, MKI67, COTL1, VGF, ABLIM2, CD84, B3GNT7, FGFR3, CCR1, MAD2L1, NLRP12, HSCB, NSG2, HES6, LAT, CTSH, PDE6G, MCCC2, CCDC185, ADCY7, CYC1, GMFG, CHP2, SLC1A4, LRRC10B, KTI12, MIEN1, CD5, FOXL2, CELSR2, CYP51A1, IL10RB, PRKCD, SPN, CLDN5, FBP1, TMEM161A, SLC25A22, FPR3, RHBDF2, PLEK, ASPHD2, STX11, AGAP2, MYBL1, ETV7, MICB, HSD17B8, HLA-DMB, PISD, LETM2, PRELID3B, CD83, FTL, CHRM4, SYCP2, ARTN, TTC36, RIMBP3, IGSF6, POC1A, GHDC, ALG10B, SYK, TMEM121B, MCM10, CTSW, BST2, SKA3, LCK, RBM24, TNNT1, NTNG2, GABRD, ESPL1, ABCB6, CCR5, GDPD3, CPT1B, H2BC17, FBXL6, CACNG2, C16orf96, CTSB, H2BC13, HLA-DOA, ABHD16A, PDE3B, TEX264, FNDC10, DUS1L, RASAL3, H3C12, GPR26, P4HB, ALDH16A1, GZMB, ADA, SIGLEC14, TAPBPL, KLF16, INSM1, SLC25A18, SPOCK2, CEACAM5, IGDCC3, SMAP2, SCG3, SEPTIN9, PIGT, ADAMDEC1, ATP6V0B, RASGRP4, SLA2, KIF18B, LILRB4, CERS1, MS4A4A, LAP3, RHOT2, IL32, H4C9, GPR65, MAPK12, RPL41, HMOX1, DLGAP3, DOLK, ERLIN2, CYTH4, WDR77, PGP, MAP4K1, SLC17A9, HMGA1, ANLN, LYPLA1, NCKAP1L, BCAT1, WDFY4, HLA-DRA, CHMP1B, SPATA3, PDF, APOC1, FGF12, RASSF4, GLI4, CASTOR1, AIFM3, ACTL10, SPR, ARL10, ITGB7, NAT1, PPP1R16A, MMEL1, ATP6V1H, NPL, RDH16, TFEC, MCM4, CENPU, SBK1, ST6GAL1, LDHD, SOCS1, RAC3, RAB42, HSFX2, POLR3K, SCARB1, TFF1, MARS2, GRK2, ARHGAP45, IL2RG, CLDN15, CCL11, ANKRD29, TIPE2, INCA1, NUDT13, GJA1, SPAG4, HDHD3, CALHM6, CRIP1, POR, CEP20, AP1B1, CACNA1I, AREG, UBE2T, PRODH2, SEZ6L2, ARG1, TOR4A, CCNB1, IFI44L, CD52, POLR1G, ABHD11, PGAP3, MIXL1, CTSD, CD2, CCR7, CD72, ITGB2, SLC16A3, ZMYND10, POU2AF1, S1PR4, C2CD4B, SLC43A2, BRIP1, S100A9, ATP6AP1, SELENOS, DHX34, MMP24, H2AC14, RET, S100A3, MIMS1, C5AR1, EPCAM, APOBEC3H, TIMD4, CPNE7, HOXD4, ARHGAP9, UPK3BL1, TAS2R60, XCL1, SFTA2, HLA-DQA1, CDCA5, SPI1, SIM2, ASCL4, ADORA1, GRN, CXCR3, P2RX5, OR4A16, FSCN1, SFXN2, GIMAP4, LPXN, HLA-C, RIMS4, FOXD4, NPTX1, PSMB9, TIGIT, LEAP2, RGS1, ZGLP1, ACTL6B, KCNH6, H3C1, USP18, CCL4, SKA1, PAOX, ZC3H12D, TMC6, CACFD1, GOLGA6L1, HDAC10, PLK1, FCRLB, TNFRSF17, TAF7L, SLC39A1, KCNAB2, B3GAT3, CCDC134, KRTCAP2, RPN2, RHPN1, CDC20, CEBPB, CD3D, HJURP, TXNDC16, CCL3L3, H2BC26, ACP5, DNAH1, FOXD3, NEUROD4, KPTN, CDKN3, GPC6, MZB1, CYP2S1, ARHGAP39, FAM3D, ITM2C, GPT, CD27, NECAB3, ZNF605, TRPM2, CDPF1, RELL2, IL18, OR8G5, FAM219A, LRRC8E, CD6, PPAN, MAPK15, RUNDC3A, CD300LF, DNASE2, CARMIL3, H2AZ1, CDK1, UGCG, ASB16, PDXP, LY75-CD302, H3C3, DGKZ, COPS9, LRRC24, UTP14C, CORO1A, LAX1, PIM2, IL17B, TNNI3, HLA-DPA1, KLRK1, H2AC13, MAGED4B, LGALS3BP, FCER1G, TXNDC11, TUBG1, FAAP100, PRKDC, EML3, ISL2, RILP, P2RY8, PMAIP1, CARNS1, FAM78A, GNMT, TLR6, TMEM234, TCF24, CYTIP, BIRC5, FCGR2C, EGFL8, LIMD2
Column: MCO2-4-e433-s002.xlsx-Sheet1-Unnamed_3
Caption: 27 microRNAs were upregulated in more than half (4 of 7) of T‐sEVs (Table **S2**)  Supporting Information  Click here for additional data file

Genes (927): SLC25A33, PDZK1IP1, UBR2, IER3, SLC25A32, DPM3, ZNF692, S1PR3, WDR73, ISG20L2, ZNF292, B3GALT5, CNBP, PDLIM5, TET3, BRCA2, KLF13, CUL7, SRP14, ANKRD63, HRAS, RAP1GAP, YWHAH, ESR1, PDP1, UQCR11, SPARCL1, H2AC17, RPS10-NUDT3, TPRG1, LYLDT1, TNNT1, PTGFR, SOS2, RAB7A, ANKMY2, IL1RAP, GPR35, TSPAN11, TANC2, TERF2IP, GIMAP7, PLEKHA1, PCDH18, LIG4, GASK1B, LENG8, IQSEC1, STX18, FLT3, RUVBL2, DCTN1, TPMT, TRAK1, MAP3K5, GPALPP1, TMED7-TICAM2, LONP1, PEDS1, SENP7, RAB6D, PPP2CA, DHX16, PSMC2, TMEM9, ENSA, RNPEP, POTEC, ITPKB, CROCC, TNK2, CLSTN2, ZNF595, NDUFA10, NCOA7, ALPK2, ENTPD5, IQGAP1, NR1D2, TSPAN7, RAI2, GABRA2, ERI2, MBTPS1, BRPF3, HNRNPDL, H3C8, TRPT1, CDC123, UBXN4, TCEAL1, PCDHGB7, FLNA, CAPG, RPL36, ZSWIM9, IFNAR2, SEC13, GNAI3, GON4L, RBMX2, DDI2, BCKDHA, PES1, PMEPA1, DMAC1, TBC1D10B, ITGA3, YTHDC2, SLC7A2, LARS1, RTL4, DBI, HLA-E, GSTK1, GPR85, UQCRC1, GNAI1, PTPN18, MFN2, MT-CO3, DHODH, KRT18, P4HB, MYO9B, TRAPPC5, CSF1, FYRD1, STRADB, TSHZ1, TRAM1, FBXL15, IRS2, SLC45A4, CSRNP1, PTPA, MAP3K6, KRT19, CTAGE6, PTPN23, NOX4, ZBED11, FOXA1, JUND, SLC8B1, REEP5, KDELR2, BIRC7, OCLN, PPP4C, TCEA1, HSP90B1, ARFGEF3, PLPP5, GOLGA6L7, ZMYND19, ATG3, CDCA5, RTL1, CIP2A, ZNF264, ACTR2, IRAG1, NUMA1, MET, CCT4, SNAP29, CRTAM, MPHOSPH6, CRIP2, EEIG1, TRAPPC2L, GPR101, PPP4R1, NPIPB8, DDX21, CSNK2B, RPS15A, ZFYVE28, NCOR2, HSPA12B, CELSR1, PCDHB3, BLTP2, TENM4, H2BC11, CST3, RCHY1, COL5A2, PRKCA, INAFM2, DYNLT1, MED26, PAFAH2, DOCK7, PTGES2, GPR32, PIP, PEF1, MGRN1, TRIM7, DDA1, KLF6, ATG2A, MXRA5, CYP2A6, SLC14A2, CLVS2, TNPO2, AZGP1, GOLGA3, TSPAN33, PREPL, KIAA1549, SPOCK2, SERPINA1, OLFM3, PANX1, CHCT1, CPNE3, RPL28, PTMS, NAPA, MYADM, AKT1S1, C5orf24, SPEN, ARFIP2, SYTL2, MEA1, SOD1, TAPBP, RAPSN, TCEA3, CCDC6, ARID1B, ZNF12, TMEM134, KDSR, BTF3L4, PHLDB1, POP4, SRRM2, PCM1, PARD3, MMP11, IKZF5, LAMA5, TTC19, IRF8, CCT5, ATF4, NFIC, POMK, ZNF205, FXYD5, NME2, ADCY8, SHANK2, SNRNP70, ABCC3, H3C3, TMEM123, ESYT2, HDGFL2, RAB1B, SLC44A4, PPP2R1A, TBCA, ABAT, RPA4, NFIX, NDUFB5, APC, H2AJ, VLDLR, ANKH, PIK3R4, H2AC14, CPB1, HAUS2, MAST2, RHOB, ADIRF, SYNJ2, FLT3LG, DUOX2, TMEM59, TM4SF1, SGK1, AMER1, UBR5, MOB1B, RBMS3, CHFR, MUC6, GUSB, KRTAP4-7, PCDH10, SH3BP4, RBM23, FBXO9, CNOT1, ZMAT2, ALDH7A1, DDOST, CEP164, AQP6, SPTB, UPF3A, HYOU1, HSP90AA1, ASPG, ITPR2, CSKMT, SMG1, ARHGEF18, SNX33, RGS6, GALC, MCCC2, CROT, SNX1, IPO9, RBM39, NSMCE4A, SLCO5A1, USP36, CTAGE8, SERINC2, TNFSF13, CNN2, MIB2, LAMB2, BCDIN3D, VEGFA, MAP3K2, TMEM25, MT-ND1, CYSTM1, GFM2, SYT7, CCDC14, APLNR, PMP22, CASC3, IGDCC3, B3GLCT, PXDN, ZNF304, GRHL2, NPHP4, SLC30A10, RBMXL2, MNT, CCDC184, TAS2R31, AHNAK, PDZD8, CARTPT, SLC2A8, CREBZF, CSNK2A1, RHOF, DDB1, DDX49, EIF2S3B, SRPK1, CELSR2, IKBKB, WDR59, LMBRD1, SMYD2, EPS8L2, SEMA3B, ANP32A, VPS45, CHRM5, DOCK5, GRIA1, HNRNPU, TFF1, SCGB1D2, BNC2, HCLS1, TXN, SNX18, PLEC, DHX36, GPR26, NBPF15, NRG1, RAB40B, AFF3, RPL18A, AKR7A2, HUWE1, PRKDC, NPIPB13, HACD3, SHISA2, ABLIM3, ING4, AP1G1, MGLL, GAMT, BNIP3L, IRGM, H2AC19, TCIM, MLXIP, PTPRN, ELOVL5, PAN2, PLD1, SLC25A3, CD63, MAPK8IP2, CD207, ROCK1, TRAP1, RPL7L1, RNF4, H2AC18, APOBR, TLK2, H2AC21, H1-4, ARL8B, ELP5, AGA, MCC, TM9SF3, RAB22A, ATP2A3, PTPRM, PARVA, ALKBH7, MAGI2, PBX1, INSM1, MFHAS1, MUC2, SPOP, FOXC1, NBL1, MIER3, KRT31, RBPJL, MYH11, MAPT, IGF1R, PEX26, TIMCC, PTK2B, WEE1, FLNB, KCNJ3, EPPK1, BRAP, RELCH, ADRB1, PRDX5, THAP7, MPND, MRPL12, NEDD1, CLIP3, PFN1, LDHB, FAT2, MBNL1, IQGAP2, C2CD5, ZSCAN25, MIER2, OSBPL6, OS9, CCDC82, UST, PCDHB13, MRPL10, EDC4, HIGD1B, SHC1, AKR7A3, SCD, RALY, FBXO7, GOLGA6L2, UBR3, DEMA1, FAM120A, APLF, NF2, NOTCH1, ZFP36L2, RPL17-C18orf32, HLA-B, ZNF551, UBE2Q1, HIVEP2, MKRN1, PSMA3, PSME1, PAGR1, TRIM13, KAT2A, ZNF639, ECPAS, CLDN12, WWP1, STX6, BCAR3, OR4C5, MFN1, TAC1, OLFML2A, JUNB, ZNF587, GPBP1L1, PCDHA10, GSTP1, FLT4, MYO1D, FKBP4, RDX, ASPHD1, GOLPH3L, PTGFRN, CHGB, MED6, DDX51, HELZ2, ECT2, BCOR, NOD2, RBM7, NOP14, GNA12, GPR39, WDR26, EPHA3, MLYCD, UQCC4, RBM43, CALM2, ANKRD12, USF2, CHGA, NDUFB11, PSME4, COMP, TOX3, ZNF383, GABPB2, DYRK2, PGBD5, LRP2, H3C4, MRPL21, ASB7, GGTLC2, EGLN2, STK17B, CNKSR3, NF1, LPGAT1, MED13L, SLCO2B1, SYAP1, MSL1, H2BC21, SGCB, MCM2, DMAP1, CBX4, RALGAPA2, WDR1, TCTN1, RPL10, PSME3, AZIN1, EVI2A, UBE3B, UPRT, OPA1, CANX, ACTR1B, NAGPA, ACADVL, IFT70A, ACP1, PDIA4, COX8A, UBE2J2, PRPF19, TUBB4B, CHST1, STX8, PCDHGA11, MT-ND2, ZFAND1, ERBB3, RANBP10, TSPAN1, FEM1C, TMEM184A, CHM, NBPF10, NINL, CRIM1, DCAF7, ARHGEF35, APP, MSL3, PTP4A2, POLDIP3, NMRAL1, CTDSP2, COMMD6, CLTB, WDR74, NAB1, PTPRF, EID1, DDX54, PPDPF, H2BC7, SCRIB, WHRN, NRN1, TRAM1L1, PACS2, GPX1, ZBTB7B, FN1, GIMAP4, MAPKAPK5, ACBD3, ASL, SLC75A1, INTS1, POU6F1, USH1G, TMED8, H4C14, FABP3, SLCO4A1, USP40, RTN4, APBB2, GIPC3, ADAMTS3, ERN2, PRPSAP1, NLRC3, GRINA, FAM20B, GOT2, GRIPAP1, FAIM2, UBE2A, TP73, ACOT9, RPN1, ADAM10, GMPR2, STUB1, RPL24, KRT16, ARL2BP, NOC2L, C4orf50, TEX14, MPI, FASN, ATP5F1A, PRMT7, KPNA4, CAMK4, RAB35, MT-ATP6, PPP3CA, ZBTB43, SRP19, CHCHD10, AXIN1, ZFHX3, PLIN5, MACF1, MFF, IGSF1, CNKSR1, OTUB1, BAHD1, SNIP1, SEC61B, SPATA33, RNF169, SLC2A7, CNOT6L, EEF2KMT, DARS1, AMOT, ARHGAP18, ACOT8, ATP5MJ, TATDN1, MRAP2, DNAJC25-GNG10, ARF6, EXOC8, SCGB2A2, GDAP1, ADAMTS6, MUC1, EIF4G1, TIMP2, ARHGAP32, DCP1A, MACROH2A1, YWHAQ, CSPG4, PLXNB1, APLP2, PSD4, RET, XBP1, S100A14, LRRN2, MYOCD, TLE5, MRPL36, TACC1, SETBP1, GFPT1, UACA, XPO1, IL11RA, SLC25A1, NSUN7, TSPEAR, LONP2, ARID1A, CEP83, ITM2B, RERG, AKT1, SH3BGRL, H2BC5, MDM4, ZNF517, C11orf58, SMAD6, ADH5, SNAP25, AR, FRAS1, RASEF, PTGER4, AFF4, KCNJ2, AHNAK2, HLA-C, KIAA0232, DSC2, PIK3C3, CFL1, XAF1, PURA, HNRNPA2B1, ZNF394, COL27A1, EIF3L, ANAPC1, COL18A1, RGS2, EDIL3, MYSM1, CDH1, TXN2, IRF6, FZD1, PARP8, SSR3, SRM, TERF2, VPS39, YWHAE, RPL27A, EFCAB14, MFSD11, KRT23, CST5, DCTN4, TXNDC17, ZNF26, ARHGEF12, SSR4, TLE3, IRF2, TMEM167A, CLDN3, C1QB, FOXJ2, P4HA1, SLC25A39, PRKAA2, CLEC3A, DCTN3, PCYOX1, C1QA, CDKL5, CLEC4E, LRP5, TAT, SLTM, CASQ2, NEUROD2, ELAVL1, EPHB3, ZNF417, TAF1D, CA2, LGI4, CUTA, THRA, PRICKLE2, CD44, TJP1, CLEC14A, CYTH2, THUMPD3, TRIR, ZBTB33, SH3GL1, DHRS7, HSPA1B, EARS2, MRPS14, ACO1, CNNM4, KCNK6, ITPRIPL2, LRRC41, DAAM1, TET2, LTF, TSC22D2, ZBTB47, FURIN, MT-ND3, RPS17, EPCAM, PAIP1, AP1M1, NCSTN, ERAL1, PLB1, HOMEZ, DAZAP2, DOP1B, ZNF329, SETD1A, CCDC91, IER2, S100A6, SPIN3, NPIPA7, TDRKH, THBS2, H2AC6, KIF7, WARS2, ARRB1, ARHGEF2, WDR55, KRT8, RCOR1, ABHD8, SPATA31D1, ACTR10, RNPS1, TMEM263, HLA-DRA, DBNL, MUC5B, NDUFAF8, PLXNA2, NEIL1, TACSTD2, ACVR1B, HDAC5, ASAH1, PPTC7, HSPG2, NPY1R, IQSEC3, SPG7, FGF10, CHMP4A, SNCA, MAFB, MEAF6, OR11H4, POU3F3, MANBA, TECR, EVPL, LRATD2, OLA1, BCKDK, COPA, KIAA2013, KRTCAP2, ANKFY1, C1orf141, ALDH3B2, ARF3, TMEM109, MCUR1, MLH1, CBL, WBP11, SH3RF1, EZR
Column: MCO2-4-e433-s002.xlsx-Sheet1-Unnamed_4
Caption: 27 microRNAs were upregulated in more than half (4 of 7) of T‐sEVs (Table **S2**)  Supporting Information  Click here for additional data file

Paper: PMC10694390 (part 2 of 3)
